Paper: PMC12638934
Source: Rummagene, which extracts columns of genes from supplementary tables. Genes are given as human symbols even where the study used another organism, and not in the table's order.

Column: 41598_2025_Article_25126.nxml-Table_2-Gene_mutation
Genes (6): CHD7, EDN3, EDNRB, KMT2D, PTPN11, SOX10
